Paper: PMC11961546 (part 5 of 5)
Gene lists read by software from the paper's tables and supplementary files (Rummagene). Names were converted to human gene symbols, whatever the organism studied; row order is not kept.

Column: 11010_2024_5064_MOESM11_ESM.xlsx-TAM-gene
Genes (1104): A2M AAK1 ABCA1 ABHD5 ABL2 ABR ACAP2 ACER3 ACP5 ACSL3 ADAM17 ADAM28 ADAMDEC1 ADAP2 ADCY3 AFF1 AFF4 AFG2A AGAP3 AGO3 AGPAT4 AHR AIF1 AKAP13 AKAP9 ALOX5 ALPK1 AMPD3 ANAPC11 ANKRD11 ANKRD12 ANKRD17 ANKRD37 ANKRD44 ANKS1A ANLN ANP32B ANP32E ANTXR2 AOAH AP1B1 AP1S3 AP2B1 AP3B1 APBB1IP APLP2 APP AQP9 ARB2A ARHGAP10 ARHGAP12 ARHGAP15 ARHGAP21 ARHGAP22 ARHGAP24 ARHGAP25 ARHGAP26 ARID1B ARID5B ARIH1 ARL15 ARL4C ARL5A ARL6IP1 ARL6IP6 ARL8B ARMH3 ARPC2 ASAP1 ASF1B ASH1L ATAD2 ATAD5 ATF3 ATF6 ATF7IP ATF7IP2 ATG7 ATM ATP11A ATP13A3 ATP1B3 ATP2B1 ATP2C1 ATP5F1E ATP6V0A1 ATP6V1C1 ATP6V1H ATP8B4 ATP9B ATRX ATXN1 B3GLCT B4GALT5 BABAM2 BACH1 BAG3 BAIAP2 BANF1 BANP BARD1 BASP1 BATF BAZ1A BAZ2B BCAS2 BCAT1 BCL11A BCL2A1 BHLHE40 BIRC5 BIRC6 BLTP1 BMP2K BMPR2 BNC2 BRAF BRCA1 BRCA2 BRIP1 BTBD2 BTBD9 BTG1 BTK BUB1 BUB3 C12orf57 C3 C5AR1 C9orf72 C9orf78 CAB39 CACUL1 CADM1 CALM1 CALM2 CAMK1D CAMK2D CARHSP1 CBL CBLB CBX3 CBX5 CCDC138 CCDC14 CCDC18 CCDC91 CCL18 CCL20 CCL4L2 CCL5 CCND3 CCNH CCNY CD109 CD163L1 CD2 CD247 CD3D CD3G CD44 CD52 CD7 CD96 CDC42SE2 CDK1 CDK19 CDK5RAP2 CDK6 CDKAL1 CDKN3 CDR2 CEBPB CELF2 CELF6 CENPE CENPF CENPK CENPM CENPP CENPU CENPW CENPX CEP128 CEP170 CEP350 CEP55 CERS6 CFAP96 CFLAR CHCHD2 CHD9 CHEK1 CHKA CHLSN CHMP1B CHORDC1 CHST11 CIP2A CKAP2 CKAP5 CKLF CKS1B CLASP1 CLDND1 CLEC2D CLIC2 CLIC4 CLK1 CLSPN CMIP CMSS1 CNOT6L CNTRL COA1 COG5 COMMD10 COP1 COQ10B COXFA4L3 CPEB2 CPEB3 CPEB4 CPQ CPVL CSF1R CSF2RA CSF3R CSGALNACT2 CST7 CSTB CTNNB1 CTNND1 CUL1 CWC15 CXCL2 CXCL3 CXCL8 CXCR4 CYB5R4 CYBB CYFIP1 CYRIB CYTH1 CYTIP DAPK1 DCAF6 DCK DDB2 DDX17 DDX24 DDX60L DEK DENND1A DENND3 DENND4A DENND5A DHDH DHFR DIAPH2 DIAPH3 DIP2B DISC1 DISP1 DMXL2 DNAAF9 DNAH17 DNAJA4 DNAJB1 DNAJB6 DNAJC9 DNMT1 DOCK10 DOCK11 DOCK2 DOCK4 DOCK8 DPYD DRAM1 DSE DST DTNB DTYMK DUSP1 DUSP2 DUT DYNC1H1 DYRK1A EDEM1 EEF1B2 EEPD1 EIF2AK2 EIF2AK3 EIF2S2 EIF4G3 ELL2 ELMO1 ELOVL5 EML4 ENGASE ENO1 ENTPD1 EPAS1 EPB41L2 EPG5 EPS15 EPSTI1 ERBIN ERH ERN1 ESCO2 ESYT2 ETNK1 ETS1 ETV6 EVI5 EVL EXOC4 EXOC6 FADS1 FAF1 FAM107B FAM111A FAM111B FAM168A FANCI FBP1 FBXL14 FBXO11 FCER1G FCGR1A FCHO2 FCHSD2 FGD2 FGD4 FHIT FKBP5 FLI1 FMN1 FMNL2 FMNL3 FNBP1 FNDC3A FNDC3B FNIP1 FNIP2 FOS FOSB FOSL2 FOXN3 FOXO3 FRMD4A FRMD4B FRYL FTH1 FYB1 FYN G0S2 G3BP1 GAB2 GADD45B GADD45G GALM GALNT2 GAPDH GAS2L3 GBE1 GBP1 GBP4 GEM GGCT GIPC1 GK GLO1 GLS GMNN GMPS GNA12 GNA13 GNAQ GNB4 GNG2 GNLY GOLGA4 GPBP1 GPR137B GPR183 GPR34 GPRIN3 GRK3 GSK3B GTF2H1 GTF2I GTF2IRD1 GTSE1 GYS1 GZMA GZMB H1-10 H2AX H2AZ1 H2AZ2 H4C3 HADHA HAMP HAUS2 HAUS6 HCLS1 HCST HECA HELLS HELZ HERC1 HERC4 HEXA HIBCH HIF1A HINT1 HIP1 HIVEP1 HIVEP2 HLA-DQA1 HLA-DQB1 HLA-DRA HLA-DRB1 HMGB1 HMGB2 HMGN1 HMGN2 HMMR HNRNPA3 HNRNPAB HNRNPC HNRNPD HNRNPR HNRNPU HOMER1 HP1BP3 HS3ST1 HSPA1L HSPA6 HSPA9 HSPH1 HTRA1 ICAM1 IDH2 IER2 IER3 IFI16 IFI44 IFI44L IFITM2 IFNGR1 IFRD1 IFT25 IGF2R IGSF6 IKZF1 IL13RA1 IL17RA IL1B IL32 IL6ST IL7R ILRUN INPP5D INSIG1 INTS6 IQCN IQGAP2 IRAK2 IRAK3 IRF8 ISG20 ITFG1 ITFG2 ITGA4 ITGAV ITGB3BP ITPKB ITPR2 ITSN1 ITSN2 JAK2 JARID2 JAZF1 JMJD1C JMY JPT1 JUN JUNB KANSL1 KANSL1L KCNMA1 KCNQ3 KDM2A KDM4B KDM6B KIF11 KIF1B KIF20B KIF22 KLF6 KLHL18 KLHL28 KLHL5 KLHL6 KMO KMT2C KNL1 KNTC1 KPNA2 KPNB1 KTN1 KYNU L3MBTL4 LARP4B LARP7 LBR LCOR LCP2 LDHB LDLRAD4 LGALS1 LHFPL2 LMNB1 LONRF3 LPAR6 LPCAT2 LPIN2 LPP LRBA LRCH1 LRMDA LRRC23 LRRK1 LSM2 LSM3 LSM4 LSM5 LSP1 LY86 LYN LYZ MACF1 MAD2L1 MAML2 MAML3 MAN1A1 MAN2A1 MANBA MAP2K3 MAP3K2 MAP3K5 MAP3K8 MAP4K3 MAP4K4 MAPKAP1 MBNL1 MBP MCM3 MCM4 MCM5 MCM6 MCM7 MCOLN2 MCTP1 MCU MED13L MEF2A MEF2C MELK MERTK MGAT1 MGAT4A MGAT5 MGLL MGST2 MIMS1 MIS18BP1 MITF MKI67 MKLN1 MKNK1 MLEC MMP19 MOB4 MRPS6 MRTFA MT-ATP8 MT-ND4L MT-ND5 MT2A MTAP MTHFD1L MTSS1 MX1 MX2 MXD1 MYCBP2 MYLIP MYO1E MYO1F MYO5A MYO9B MZT2A MZT2B N4BP2L2 NAA50 NAF1 NAMPT NAP1L1 NAP1L4 NAPA NASP NCAPD3 NCAPG NCAPG2 NCK2 NCKAP1L NCOA2 NCOA3 NCOR1 NCOR2 NEDD4L NF1 NFAT5 NFATC2 NFIC NFKB1 NFKBIA NHSL1 NIPBL NKG7 NKRF NLRC5 NOCT NOP58 NOTCH2NLC NPC1 NPHS1 NPL NR4A1 NR4A2 NR4A3 NRIP1 NRP2 NSD1 NSD2 NSMCE2 NT5C2 NUB1 NUCB1 NUCKS1 NUCLEOLIN NUDT9 NUF2 NUMB NUP210 NUP210L NUSAP1 OGFRL1 OPA3 ORC6 OSBPL3 OXR1 OXSR1 P4HA1 PA2G4 PABPC1 PACSIN2 PAG1 PAK1 PAK2 PALD1 PALM2AKAP2 PAN3 PAPSS2 PARP1 PARP14 PARP4 PARP8 PARP9 PBRM1 PCCA PCLAF PCM1 PCNA PDE3B PDE4A PDE4B PDE4C PDE4DIP PDE7A PDE8A PDK3 PDK4 PDS5B PELI1 PER3 PFDN1 PFN1 PHACTR4 PHC2 PHKB PHLDA1 PIAS1 PICALM PIK3R1 PIK3R5 PIP4K2A PITPNC1 PKN2 PKNOX1 PLA2G4C PLAUR PLCG2 PLIN2 PLPP3 PLXDC2 PNLDC1 POLA1 POLD3 POLG2 POLQ POU2F2 PPARG PPIA PPM1G PPM1L PPP2R5C PPP6R2 PRC1 PREX1 PRIM1 PRIM2 PRKAG2 PRKCA PRKCH PRKDC PRMT2 PRNP PRRC2B PSD3 PSIP1 PSMA7 PSMB9 PTEN PTGES3 PTMA PTPN1 PTPN2 PTPN22 PTPRC PTPRJ PTTG1 PTTG1IP PUM2 QKI R3HDM2 RAB7A RABGAP1L RABGEF1 RAC2 RACGAP1 RAD21 RAD51AP1 RAD51B RALA RALGAPA1 RAN RANBP1 RANBP2 RAP1A RAPGEF1 RAPGEF2 RAPGEF6 RASA1 RASAL2 RASGRP3 RB1 RBBP7 RBBP8 RBKS RBL1 RBM39 RBM47 RBM6 RBMX RBPJ RCSD1 REL RERE RESF1 REV3L RFC1 RFC3 RFTN2 RHBDF2 RHOH RICTOR RIN2 RIN3 RIPK2 RLF RNASET2 RNF111 RNF13 RNF144B RNF19A RNF213 ROCK1 RPA3 RPL31 RPL35A RPL8 RPLP0 RPS20 RPS5 RPS6KA2 RPS6KA3 RPSA RREB1 RRM1 RRM2 RUFY3 RUNX1 RUNX3 RUVBL2 RYBP S100A10 S100A11 S100A4 S100A6 S100A8 S100A9 S100B SAMD9L SAMSN1 SARNP SBF2 SCARB1 SCIN SCLT1 SDCCAG8 SDS SEC14L1 SECISBP2 SEMA3C SENP6 SEPTIN7 SERF2 SESTD1 SET SETX SFMBT2 SGK3 SGO2 SH3BGRL3 SH3BP5 SH3KBP1 SH3PXD2B SH3RF3 SHCBP1 SHTN1 SIK3 SIPA1L1 SIVA1 SKA2 SKAP1 SKAP2 SKIC8 SLA SLC11A1 SLC16A10 SLC1A3 SLC20A1 SLC25A17 SLC25A25 SLC25A5 SLC2A5 SLC45A4 SLC4A7 SLC5A3 SLC60A2 SLC8A1 SLC8B1 SLC9A9 SLCO2B1 SLF2 SMAP2 SMARCA2 SMC1A SMC2 SMC3 SMC4 SNAP23 SNAPC1 SNRNP25 SNRPB SNRPD1 SNRPD2 SNRPF SNRPG SNTB1 SNX13 SNX24 SNX29 SNX9 SOCS3 SOCS6 SOD2 SORL1 SP100 SP110 SPAG9 SPIDR SPP1 SPRED1 SPTLC2 SRGAP1 SRGAP2 SRGAP2B SRGAP2C SRI SRRM1 SRSF10 SRSF7 SSBP2 SSH1 SSH2 ST13 ST6GAL1 ST8SIA4 STAG1 STARD13 STAT4 STAU2 STIP1 STK10 STK17A STK17B STK3 STMN1 STX7 SUB1 SUCLG1 SUCLG2 SUCO SUMF1 SUPT16H SUSD6 SUZ12 SYF2 SYK SYNE2 SYTL3 TAB2 TACC1 TACC3 TAF15 TAGAP TANC2 TANK TAOK1 TAOK3 TBC1D1 TBC1D14 TBC1D16 TBC1D22A TBC1D5 TBC1D8 TBCB TBL1XR1 TBXAS1 TCF12 TCF19 TCP1 TENT2 TENT5A TERF2IP TET2 TFDP2 TFPI TGFBR1 TGFBR2 TIMM10 TIMP1 TK1 TLR2 TMCC1 TMCO1 TMEM106C TMPO TNFAIP3 TNFAIP8 TNFSF10 TNPO1 TNRC6B TNS3 TOGARAM1 TOP2A TOPBP1 TP53BP2 TPRG1 TPST1 TPX2 TRA2B TRAF3 TRAPPC9 TRIM22 TRIM69 TRIO TRIP12 TRPM2 TRPS1 TSC22D1 TSC22D2 TSPAN14 TTC17 TTF2 TTLL5 TUBA1B TUBA1C TUBB TULP2 TYMS U2SURP UBAC2 UBAP1 UBB UBE2C UBE2D3 UBE2E2 UBE2H UBE2K UBE2R2 UBE2S UBE2W UBL3 UBR1 UBR5 UBTD2 UHRF1 USP1 USP12 USP15 USP32 USP34 USP36 USP9X USPL1 UTRN UTY UVRAG VAV3 VPS13B VPS13C VPS37B VRK1 VTI1A VWA8 WASF2 WASHC4 WDFY1 WDFY2 WDFY3 WDFY4 WDR7 WDR70 WHRN WNK1 WTAP WWOX XAF1 XRCC5 YTHDF3 YWHAB YWHAH ZBTB1 ZBTB16 ZBTB20 ZBTB35 ZC3H12C ZC3HAV1 ZDHHC14 ZDHHC20 ZFAND2A ZFAND3 ZFAND5 ZFHX3 ZFP36 ZFYVE16 ZHX2 ZNF148 ZNF267 ZNF331 ZNF438 ZNF609 ZNF638 ZNF710 ZNF804A ZSWIM6 ZWINT

Column: 11010_2024_5064_MOESM11_ESM.xlsx-Monocyte-gene
Genes (2002): A2M AAK1 ABCA1 ABCB10 ABCC1 ABCC4 ABHD12 ABHD3 ABL1 ABL2 ABR ABRACL ABTB2 ACAP2 ACER3 ACOT13 ACSL1 ACSL3 ACSL4 ACSL5 ACTG1 ACTN1 ADA2 ADAM10 ADAM12 ADAM17 ADAM28 ADAM9 ADAMTS2 ADAP2 ADCY3 ADGRE2 ADGRE5 ADGRG6 ADPGK ADSS2 AFDN AFF1 AFF3 AFF4 AGAP3 AGFG1 AGO3 AGO4 AGTPBP1 AGTRAP AHNAK AHR AHSA1 AIDA AIM2 AK4 AKNA AKT3 ALAS1 ALCAM ALOX5 ALOX5AP ALPK3 AMBRA1 ANK3 ANKH ANKHD1 ANKLE2 ANKRD10 ANKRD12 ANKRD33B ANKRD37 ANKRD44 ANKS1A ANO6 ANP32A ANPEP ANTXR2 ANXA1 ANXA5 ANXA6 ANXA7 AOAH AP1S3 APAF1 APBA1 APBB1IP APLP2 APOBEC3A APOC1 APOE APOL2 APP APPL1 AQP9 ARAP1 ARAP2 AREG ARFGAP3 ARGLU1 ARHGAP10 ARHGAP15 ARHGAP18 ARHGAP21 ARHGAP22 ARHGAP24 ARHGAP26 ARHGAP30 ARHGAP31 ARHGAP4 ARHGAP45 ARHGEF1 ARHGEF2 ARID1A ARID1B ARID3A ARID5A ARID5B ARIH1 ARL5B ARL6IP1 ARL8B ARPC1A ARPC1B ARPC2 ARPC3 ARRB1 ARRB2 ASAH1 ASAP1 ASB2 ASH1L ASPH ASXL1 ATAD2B ATF7IP2 ATG16L2 ATG7 ATM ATOX1 ATP11A ATP11C ATP13A3 ATP1B1 ATP1B3 ATP2B1 ATP2C1 ATP5F1E ATP5MF ATP6V0A1 ATP6V0A2 ATP6V0C ATP6V1B2 ATP6V1C1 ATP6V1H ATP8A1 ATP8B4 ATRN ATRX ATXN1 ATXN2 AUH AUTS2 AVL9 AXL AZIN1 B2M B3GNT5 B4GALT1 B4GALT5 BACC1 BACH1 BAG3 BAIAP2 BANP BASP1 BATF3 BAZ1A BCAR3 BCAS2 BCAS3 BCAT1 BCL2 BCL2A1 BCL2L11 BCL2L13 BCL2L14 BCL6 BET1 BICDL1 BID BIN2 BIRC2 BIRC3 BIRC6 BLOC1S1 BLVRA BLVRB BMAL2 BMP2K BNIP3L BRAF BRI3 BRWD3 BST2 BTBD9 BTG1 BTG2 BTG3 BTLA BTN2A2 BZW1 C17orf67 C18orf32 C1QA C1QB C1QBP C1QC C1orf162 C1orf21 C1orf54 C3 C3AR1 C5AR1 C6orf62 C9orf72 CA2 CAB39 CAB39L CACYBP CADM1 CALCRL CALHM6 CALM2 CAMK1D CAMK2D CAPG CAPN2 CAPNS1 CAPZA1 CARD11 CARMIL1 CASP1 CASP7 CAST CASZ1 CBFA2T3 CBL CBLB CBX1 CBX5 CBX6 CCDC126 CCDC138 CCDC28B CCDC6 CCDC69 CCDC88A CCDC93 CCL19 CCL2 CCL20 CCL22 CCL3 CCL4 CCM2 CCND1 CCND2 CCND3 CCNH CCNY CCR1 CCR7 CCSER1 CCT4 CCT5 CD109 CD14 CD163 CD200 CD226 CD274 CD302 CD36 CD37 CD4 CD40 CD44 CD46 CD48 CD55 CD59 CD63 CD68 CD74 CD80 CD81 CD83 CD86 CD9 CD93 CDA CDC42EP3 CDK14 CDK19 CDK2AP1 CDK6 CDKAL1 CDKN1A CDR2 CDYL2 CEBPB CEBPD CELF1 CELF2 CEP120 CEP135 CEP170 CEP350 CERS6 CFD CFLAR CFP CHD2 CHD3 CHD6 CHD9 CHEK1 CHIC2 CHLSN CHMP1B CHMP4B CHORDC1 CHPT1 CHST11 CHST15 CHST7 CHSY1 CKAP4 CKLF CKS2 CLASP1 CLEC12A CLEC16A CLEC2B CLEC2D CLEC4E CLEC5A CLEC7A CLEC9A CLIC2 CLIC4 CLIP2 CLK1 CLNK CLPTM1 CMPK2 CNDP2 CNIH4 CNOT6L CNPY3 CNST COA1 COLGALT1 COMMD10 COP1 COPA CORO1A CORO1B CORO1C COTL1 COXFA4L3 CPD CPEB2 CPEB4 CPM CPNE3 CPPED1 CPQ CPVL CRADD CREB1 CREB5 CREBBP CREBRF CREM CRIP1 CRLF3 CRTAP CRYBG1 CSF1R CSF2RA CSF3R CSGALNACT2 CSK CSNK1G3 CST3 CST7 CSTA CTBS CTNNAL1 CTNNB1 CTNND1 CTSB CTSD CTSH CTSL CTSS CTSZ CTTNBP2NL CUL1 CUX1 CXCL16 CXCL2 CXCL3 CXCL8 CXCL9 CXCR4 CYB5A CYB5R3 CYB5R4 CYBA CYBB CYFIP2 CYP2S1 CYRIA CYRIB CYTH1 CYTH4 CYTIP CYYR1 DAAM1 DAB2 DAPK1 DAPP1 DAZAP2 DBI DBN1 DCAF6 DDIT4 DDX39B DDX3Y DDX60L DEDD2 DENND1A DENND1B DENND3 DENND4C DENND5A DGKD DGKE DGKZ DHX9 DIAPH2 DICER1 DIMT1 DIP2B DIPK1A DISC1 DMD DMXL2 DNAAF9 DNAJA1 DNAJA4 DNAJB1 DNAJB11 DNAJB4 DNAJB6 DNAJC15 DNAJC3 DNAJC5 DNASE1L3 DNHD1 DNM2 DNMBP DOCK10 DOCK11 DOCK2 DOCK4 DOCK5 DOCK8 DOK2 DOK3 DOP1B DOT1L DPYD DPYSL2 DRAM1 DRAM2 DSE DSG2 DST DUSP1 DUSP2 DUSP4 DUSP5 DUSP6 DYNLL1 DYRK1A E2F3 EAF1 EAF2 EBI3 ECE1 EDEM1 EDF1 EEF1B2 EEF1G EEF2 EEIG2 EGLN3 EHBP1L1 EHD1 EHMT1 EID1 EIF2AK3 EIF3B EIF4A1 EIF4E EIF5 ELL2 ELOVL1 ELOVL5 EMB EMC2 EMILIN2 EML4 EMP3 ENG ENO1 ENOX1 ENOX2 ENSA ENTPD1 EP300 EPAS1 EPB41L2 EPB41L3 EPS15 EPSTI1 ERBIN ERC1 EREG ERGIC1 ERICH1 ERN1 ERO1B ERP29 ESYT2 ETS2 ETV3 ETV6 EVI2A EVI2B EVI5 EXT1 EYA3 EYA4 EZH2 EZR F13A1 FABP5 FAM107B FAM135A FAM149A FAM168A FAM20C FAM53B FANCL FARP2 FARS2 FBP1 FBXL14 FBXL5 FBXO11 FBXO27 FCER1G FCGR1A FCGR2A FCGR2B FCGR3A FCHSD2 FCN1 FERMT3 FES FGD2 FGD4 FGR FKBP1A FKBP4 FKBP5 FLI1 FLNA FLNB FLOT2 FLT3 FMN1 FMNL1 FMNL2 FN1 FNBP1 FNDC3A FNDC3B FNIP1 FNIP2 FOS FOSB FOSL2 FOXN2 FOXN3 FOXO1 FOXO3 FOXP1 FPR1 FPR3 FRMD4A FRMD4B FRS2 FRY FSCN1 FTH1 FTL FXR1 FYB1 FYN G0S2 G3BP1 G3BP2 GAB2 GABARAP GABARAPL1 GABARAPL2 GABPB1 GADD45A GAK GALM GALNT2 GAS7 GATAD2A GBE1 GBP1 GBP5 GCA GCH1 GCNT1 GCSAM GEM GFPT1 GGA2 GIGYF2 GIMAP4 GIMAP7 GIMAP8 GINM1 GIT2 GK GLA GLDN GLIPR2 GLS GLT1D1 GLUL GMDS GMFG GNA12 GNA13 GNA15 GNAI3 GNAQ GNAS GNB1 GNB2 GNG5 GNG7 GNS GPAT3 GPBP1 GPBP1L1 GPC5 GPCPD1 GPD2 GPHRB GPI GPNMB GPR137B GPR157 GPR183 GPRIN3 GPSM3 GPX4 GRAMD1A GRAMD1B GRK2 GRK3 GRN GRSF1 GSAP GSK3B GSN GSTO1 GSTO2 GSTP1 GTF2A1 GYPC GYS1 H2AZ1 H3-3A H3-3B H4C3 H6PD HAPSTR1 HAUS6 HAVCR2 HBEGF HBP1 HCK HCLS1 HDAC4 HDAC9 HDX HEATR3 HELZ HERPUD1 HIBCH HIF1A HIKESHI HINT1 HIPK2 HIPK3 HIVEP1 HIVEP2 HLA-A HLA-B HLA-C HLA-DMA HLA-DPA1 HLA-DPB1 HLA-DQA1 HLA-DQA2 HLA-DQB1 HLA-DRA HLA-DRB1 HLA-E HLA-F HMGB2 HMGN3 HMOX1 HMSD HNRNPA1 HNRNPA2B1 HNRNPC HNRNPH2 HOMER2 HPCAL1 HPSE HRH2 HS3ST1 HSD17B11 HSP90AA1 HSP90AB1 HSPA1A HSPA1B HSPA4 HSPA4L HSPA5 HSPA6 HSPA8 HSPB1 HSPD1 HSPE1 HSPH1 HYCC2 ICAM1 ICAM3 ICAM4 ID2 ID3 IDO1 IDO2 IER3 IER5 IER5L IFI27 IFI30 IFI44 IFI44L IFI6 IFIT3 IFITM2 IFITM3 IFNAR2 IFNGR1 IFNGR2 IFRD1 IFT20 IFT25 IGF2BP2 IGF2R IKBKB IKZF1 IL10 IL10RA IL10RB IL13RA1 IL15 IL17RA IL18 IL1B IL1R2 IL1RN IL21R IL32 IL4I1 IL6R IL6ST IL7R INPP4A INPP5A INPP5D INPP5F INSIG1 INSR INTS6 IQGAP2 IQSEC1 IRAK1 IRAK2 IRAK3 IRF4 IRF8 IRS2 ISCU ISG15 ITCH ITFG1 ITGA4 ITGA5 ITGAL ITGAM ITGAV ITGAX ITGB1 ITGB2 ITGB8 ITM2B ITPK1 ITPKB ITPR2 ITPRIPL2 ITSN2 IVNS1ABP JADE3 JAK1 JAK2 JAML JARID2 JAZF1 JDP2 JMJD1C JMJD6 JOSD1 JPT1 JUNB JUND KANSL1L KATNBL1 KBTBD8 KCNAB2 KCNE1 KCNN4 KCTD12 KCTD20 KDM2A KDM2B KDM3B KDM4B KDM6A KDM6B KIAA0232 KIAA0930 KIAA1958 KIF13A KIF13B KIF16B KIF2A KIFC3 KLF2 KLF4 KLF6 KLF7 KLHL2 KLHL25 KLHL6 KLHL8 KMO KRT13 KRT15 KYNU L3MBTL4 LAD1 LAIR1 LAMP1 LAMP3 LAMTOR4 LAPTM5 LATS2 LCP1 LCP2 LDLRAD3 LDLRAD4 LENG8 LGALS2 LGALS3 LGMN LHFPL2 LILRA5 LILRB2 LILRB3 LIMCH1 LIMD1 LIMD2 LIMK2 LIMS1 LITAF LMBRD1 LONP2 LONRF3 LPCAT1 LPCAT2 LPP LRBA LRCH3 LRIF1 LRIG1 LRMDA LRP1 LRRC23 LRRFIP2 LRRK1 LRRK2 LSM6 LSP1 LST1 LTA4H LUZP1 LY75 LYN LYRM4 LYST LYZ MACF1 MACROH2A1 MAD1L1 MAFB MALT1 MAML2 MAML3 MAN1A1 MAN2B1 MANBA MAP2K1 MAP2K3 MAP3K1 MAP3K13 MAP3K14 MAP3K2 MAP3K20 MAP3K3 MAP3K5 MAP3K8 MAP4 MAP4K3 MAP4K4 MAPK1 MAPK14 MAPK6 MAPK8 MAPK9 MAPKAP1 MAPKAPK2 MARCKS MARCKSL1 MARCO MARF1 MARK2 MARK3 MAT2A MB21D2 MBNL1 MBNL2 MBOAT2 MBOAT7 MCEMP1 MCL1 MCM5 MCOLN2 MCTP1 MCU MCUB MDM2 MDM4 MECP2 MED13 MED13L MED14 MED15 MEF2A MEF2C MEGF9 MEIKIN MERTK METRNL METTL9 MGAT1 MGAT4A MGLL MICAL2 MICOS10 MICU1 MIF MKNK1 MKNK2 MLXIP MMD MNDA MOB1B MOB3A MOB3B MOB4 MORF4L2 MOSPD2 MPEG1 MPHOSPH8 MPP1 MPZL1 MREG MRPL18 MRPS28 MRPS6 MRTFA MS4A4A MS4A6A MS4A7 MSR1 MSRA MT-ATP6 MT-CO1 MT-CO2 MT-ND3 MT-ND4 MT-ND5 MTHFD1L MTHFD2 MTHFS MTMR3 MTPN MTSS1 MX1 MX2 MXD1 MYCBP2 MYH9 MYL12A MYL6 MYLIP MYO1D MYO1F MYO1G MYO5A MYO9A MYO9B MZT2A N4BP2L1 N4BP2L2 NAA25 NAA50 NAAA NABP1 NACA NADK NAF1 NAIP NAMPT NAP1L1 NAV1 NBN NBPF11 NBPF19 NCALD NCF1 NCF2 NCOA1 NCOA2 NCOA4 NCOA7 NCOR2 NDE1 NDEL1 NDUFB1 NDUFC2 NDUFV2 NECAP2 NEDD4L NEDD9 NEGR1 NEK6 NEK7 NELFCD NET1 NFAM1 NFAT5 NFATC2 NFE2L1 NFE2L3 NFIA NFIC NFIL3 NFKB1 NFKBIA NFKBIZ NHSL1 NIBAN1 NIBAN2 NIN NINJ1 NIPBL NKRF NLRC5 NLRP1 NLRP12 NLRP3 NME2 NME3 NMRK1 NMT1 NOCT NOL4L NOTCH2 NOTCH2NLC NPC1 NPC2 NPEPPS NPHS1 NPL NPM1 NPTN NR4A1 NR4A2 NR4A3 NR6A1 NRARP NRIP1 NRP2 NSD1 NT5C2 NT5DC1 NUB1 NUBPL NUDC NUDT16 NUDT4 NUMB NUP214 OAS2 OAZ1 OGA OGFR OLR1 OPTN OS9 OSBPL8 OSCAR OSER1 OSM OSTF1 OTULIN OXSR1 P2RX4 P2RY8 P4HA1 PABPC1 PACS1 PADI2 PAG1 PALD1 PALM2AKAP2 PAN3 PAPSS2 PARP14 PARP4 PARP8 PBX3 PCCA PCNX1 PDE4B PDE4DIP PDE7A PDSS1 PDSS2 PDXK PEAK1 PECAM1 PELI1 PER1 PET100 PFDN2 PFKFB3 PFKL PFN1 PGD PGS1 PHACTR1 PHC2 PHC3 PHF20 PHF21A PHF8 PHIP PHKB PHLDA1 PHLDA2 PHLPP1 PHPT1 PHYKPL PIAS1 PICALM PID1 PIK3AP1 PIK3CD PIK3R1 PIK3R5 PIKFYVE PILRA PIM3 PIP4K2A PITPNB PITPNC1 PKD2 PKN1 PKN2 PKNOX1 PLAAT3 PLAC8 PLAUR PLBD1 PLCB1 PLCD1 PLCG2 PLCL1 PLEC PLEKHA5 PLEKHB2 PLEKHG1 PLEKHM2 PLEKHM3 PLEKHO2 PLIN2 PLP2 PLPP1 PLPP3 PLSCR2 PLXDC2 PLXNC1 PMAIP1 PNISR PNKD PNLDC1 PNP PNPLA8 PNRC1 POGLUT1 POLR1F POU2F1 POU2F2 PPA1 PPARD PPARG PPFIA1 PPIF PPM1B PPM1K PPP1R15A PPP1R15B PPP1R16B PPP2R5C PPP3CA PPP3R1 PPP6R2 PPP6R3 PPT1 PRAM1 PRDM1 PRDX2 PRDX6 PREX1 PREX2 PRKACB PRKAG2 PRKAR2B PRKCA PRKCB PRKCE PRNP PRR13 PRR14L PRRG4 PSAP PSD3 PSEN1 PSMA2 PSMA6 PSMA7 PSTPIP1 PSTPIP2 PTAFR PTBP1 PTBP2 PTEN PTGER2 PTGES2 PTGES3 PTGR3 PTK2 PTK2B PTMA PTMS PTP4A2 PTPN1 PTPN12 PTPN18 PTPN22 PTPN6 PTPRC PTPRJ PTPRM PUM2 PXN QKI R3HDM2 RAB10 RAB11FIP1 RAB13 RAB1A RAB20 RAB21 RAB27A RAB30 RAB32 RAB4B RAB5B RAB5C RAB5IF RAB7A RAB8B RAB9A RABGAP1 RABGAP1L RABGEF1 RAC2 RALA RALGAPA1 RALY RAMP1 RAP1GAP2 RAP2A RAP2B RAPGEF2 RAPGEF6 RAPH1 RASA1 RASA2 RASA3 RASAL2 RASSF2 RASSF3 RASSF4 RBM47 RBM6 RBMS1 RBP7 RCBTB2 RCC2 RCL1 RCOR1 RCSD1 RDX REL RELB RESF1 RETN REV3L RFTN1 RFTN2 RGCC RGL1 RGS1 RGS10 RGS18 RGS2 RHBDF2 RHEB RHOF RHOT1 RIGI RILPL2 RIN2 RIN3 RIPK2 RIPOR2 RNASEK RNASET2 RNF111 RNF115 RNF13 RNF130 RNF144B RNF145 RNF149 RNF150 RNF19A RNF19B RNF213 RNF24 RNH1 ROR1 RPL10 RPL10A RPL11 RPL14 RPL17 RPL18A RPL21 RPL22 RPL22L1 RPL23A RPL26 RPL27A RPL28 RPL3 RPL31 RPL34 RPL36A RPL37 RPL39 RPL41 RPL5 RPL7 RPL7A RPL8 RPL9 RPLP1 RPLP2 RPN1 RPS10 RPS11 RPS12 RPS14 RPS16 RPS17 RPS18 RPS19 RPS2 RPS20 RPS21 RPS23 RPS24 RPS25 RPS27 RPS27L RPS28 RPS29 RPS3 RPS3A RPS4X RPS4Y1 RPS5 RPS6KA1 RPS6KA2 RPS7 RPS9 RPSA RREB1 RSAD2 RSRC2 RTN1 RTN3 RTN4 RUBCNL RUFY3 RUNX1 RUNX2 RUNX3 RUVBL2 RXRA RYBP RYK S100A11 S100A12 S100A2 S100A4 S100A6 S100A8 S100A9 S100B S100Z SAMD12 SAMD9L SAMHD1 SAMSN1 SAP18 SARNP SAT1 SATB1 SBF2 SCARB1 SCARB2 SCFD2 SCMH1 SCML1 SCPEP1 SCUBE2 SDCBP SDE2 SDK1 SDS SEC11A SEC14L1 SEC24A SEC61B SEL1L3 SELENOH SELENOK SELENOS SELL SEMA3C SEMA4D SEMA6B SEMA7A SENP6 SEPTIN11 SEPTIN6 SERP1 SERPINA1 SERPINB1 SERPINE1 SERPINF1 SERPINH1 SERTAD2 SESN1 SESN3 SESTD1 SETD3 SETX SFMBT2 SFSWAP SGK3 SGMS1 SH3BGRL3 SH3BP2 SH3BP5 SH3KBP1 SH3PXD2A SH3PXD2B SHKBP1 SHTN1 SIAH1 SIGLEC1 SIGLEC9 SIK2 SIK3 SIL1 SINHCAF SIPA1L1 SIPA1L3 SIRAL2 SKAP2 SKI SKIC8 SKIL SLA SLAMF7 SLC10A1 SLC11A1 SLC12A6 SLC16A10 SLC1A3 SLC20A1 SLC22A23 SLC24A3 SLC24A4 SLC25A19 SLC25A25 SLC25A33 SLC25A37 SLC27A4 SLC2A3 SLC38A10 SLC38A2 SLC39A11 SLC39A8 SLC3A2 SLC41A2 SLC43A2 SLC43A3 SLC44A1 SLC4A7 SLC5A3 SLC6A6 SLC7A11 SLC7A5 SLC7A7 SLC8A1 SLC8B1 SLC9A7 SLC9A9 SLCO2B1 SLCO3A1 SLCO5A1 SLMAP SMAD2 SMAD3 SMAD7 SMAP2 SMARCA2 SMC4 SMC5 SMCHD1 SMIM14 SMIM3 SMS SMYD3 SNAP23 SNCA SND1 SNN SNTB1 SNX10 SNX25 SNX29 SNX3 SNX8 SNX9 SOAT1 SOCS1 SOCS3 SOD1 SOD2 SORL1 SORT1 SOS2 SOX7 SP3 SPAG9 SPATS2 SPATS2L SPECC1 SPG11 SPG7 SPIDR SPINT2 SPP1 SPPL2A SPPL3 SPRED2 SPTLC2 SQOR SQSTM1 SREBF2 SREK1IP1 SRGAP1 SRGAP2 SRGAP2C SRGN SRI SRP19 SRPK2 SRRM1 SRSF7 SRSF9 SSBP2 SSBP3 SSH2 ST14 ST18 ST3GAL1 ST3GAL5 ST3GAL6 ST6GAL1 ST6GALNAC3 ST8SIA4 STAG1 STAG2 STAT1 STAT4 STAT5B STAT6 STIM1 STIP1 STK10 STK17A STK17B STK38 STK38L STK4 STK40 STMN1 STRBP STRIP2 STRN3 STX11 STX6 STX8 STXBP2 STXBP3 SUB1 SULF2 SULT1A1 SUMF1 SUMO2 SUPT20H SUPT3H SUZ12 SVIL SWAP70 SYK SYMPK SYNGR2 SYNPO TACC1 TACSTD2 TAF15 TAF5L TALDO1 TAMALIN TANC2 TANK TAOK1 TAOK3 TAP1 TAP2 TBC1D1 TBC1D14 TBC1D16 TBC1D22A TBC1D4 TBC1D8 TBC1D9 TBCA TBCB TBL1X TBXAS1 TCEAL9 TCF12 TCF4 TCF7L2 TCIRG1 TCP1 TECR TENT4A TENT4B TET2 TET3 TFCP2 TFDP1 TFDP2 TFPI TGFB1 TGFBI TGFBR1 TGIF1 TGM2 TGOLN2 THBD THBS1 THEMIS2 THRB TIAM2 TICAM2 TIMM10B TIMP1 TIMP2 TJP2 TKT TLE4 TLK2 TLN1 TLR2 TLR4 TM9SF2 TMBIM4 TMC4 TMCC1 TMCC3 TMED5 TMEM123 TMEM131 TMEM131L TMEM150C TMEM154 TMEM163 TMEM165 TMEM176A TMEM176B TMEM243 TMEM39A TMEM41B TMEM50B TMEM51 TMSB10 TMSB4X TMT1A TNFAIP2 TNFAIP3 TNFAIP6 TNFAIP8 TNFRSF10D TNFRSF11A TNFRSF14 TNFRSF1B TNFSF13 TNFSF14 TNFSF8 TNIP1 TNPO1 TNPO3 TNRC18 TNS1 TNS3 TOB2 TOM1 TOMM34 TOP1 TOX TP53BP2 TPRG1 TPST1 TPT1 TRABD2A TRADD TRAF1 TRAF3 TRAF5 TRAF6 TRAFD1 TRAK1 TRAPPC5 TRAPPC9 TREM1 TREM2 TRERF1 TRIM22 TRIM25 TRIM26 TRIO TRIP10 TRPM7 TRPS1 TSC22D2 TSC22D3 TSGA10 TSHZ1 TSPAN13 TSPAN14 TSPAN15 TSPAN33 TSPO TTC17 TTC7A TTF2 TTYH2 TUBA1C TUBB TUBB6 TUT4 TUT7 TVP23A TXN TXNIP TXNL1 TYMP UBAP1 UBASH3B UBB UBC UBE2B UBE2D1 UBE2D3 UBE2E1 UBE2E2 UBE2F UBE2H UBE2O UBE2R2 UBE2W UBE3C UBE4B UBR1 UBR2 UBTD2 UBXN11 UBXN2B UCP2 UGCG UNC119 UNC93B1 UPP1 UQCR11 USP10 USP12 USP15 USP3 USP32 USP36 USP4 USP48 USP53 USPL1 UST UTRN UTY UVRAG VAC14 VAMP5 VAPA VASH1 VAV1 VAV2 VAV3 VCAN VDAC2 VEGFA VIM VMO1 VMP1 VOPP1 VPS13B VPS13D VPS37B VPS41 VRK2 VSIG4 VSIR WARS1 WAS WASF2 WASHC4 WBP1L WDFY1 WDFY2 WDFY3 WDFY4 WDR33 WDR44 WDR83OS WIPF1 WNT5B WTAP WWP2 XPO6 XPR1 XYLT1 YBX1 YBX3 YIPF4 YPEL3 YPEL5 YTHDF3 YWHAG YWHAH ZBTB1 ZBTB10 ZBTB16 ZBTB43 ZBTB46 ZC3H12A ZC3H7A ZC3H7B ZC3HAV1 ZDHHC18 ZDHHC20 ZEB1 ZEB2 ZFAND2A ZFAND3 ZFAND5 ZFAND6 ZFP36 ZFP36L1 ZFP36L2 ZHX2 ZMIZ1 ZNF106 ZNF124 ZNF267 ZNF292 ZNF331 ZNF366 ZNF438 ZNF516 ZNF608 ZNF609 ZNF652 ZNF655 ZNF710 ZNF804A ZSWIM6
